Paper: PMC4872079
Source: Rummagene, which extracts columns of genes from supplementary tables. Genes are given as human symbols even where the study used another organism, and not in the table's order.

Column: supp_gkw043_nar-02878-met-g-2015-File007.xls-HS-Gene_name
Caption: SUPPLEMENTARY DATA
Genes (179): TRIM71, PPM1D, FSCN1, DSTYK, BRCA1, DICER1, FOSB, TRIB1, EFNB1, PGM2, RAVER2, TP53, CAND1, PTEN, JCHAIN, RAB6B, NFKBIZ, POU2F2, HNF4A, CDX2, SPI1, ITIH5, MITF, STRADB, FBN2, JAZF1, HOXA5, RUNX2, IQGAP1, STK3, MAPK7, RBAK, LAMC1, E2F3, EZH2, SELE, HERC4, WEE1, ZIC3, GALNT10, INPPL1, SRXN1, MBNL2, ZFPM2, ARID4B, ZEB1, ZEB2, PRDM1, NRAS, MMP2, HMGA1, DUSP2, EED, WNT3A, MED1, VCL, TBX19, CDC40, FOS, RELA, CCND3, PTGS2, CRK, CXCL12, ELK3, RHOC, TMOD3, SOCS1, ACVR1, TRAPPC2, CCND1, MET, CCDC82, JARID2, GPD1, SLC35F2, BRD3, KCNE1, GJA1, MTA2, TGFBR1, BAK1, IGF2, KAT2B, IGF1R, SRF, VDR, CCNE1, BCL2L1, CCND2, MYO1D, RGS3, CEBPA, VCAM1, YY1, CSF1, SFPQ, RBL1, CCR1, YES1, CREB1, NFATC2IP, RPIA, ARHGEF3, NRP2, FZD7, SOX2, APP, CLOCK, NR4A3, FUNDC2, CPEB4, ATP5F1B, FAM117B, E2F1, RASA1, ACVR1C, CDC25A, VEGFA, FGA, KLF5, AACS, SOX6, STAM2, DUSP1, NUMB, KRCC1, BCL2L2, AP3M2, GABARAPL1, CDKN1A, LIN28B, PTX3, MECP2, IL10, MLEC, ICAM1, ANK2, CHD4, SLC7A11, KL, ADAR, NOTCH3, SMAD4, CDK8, PLS1, TNFAIP3, XPO6, SMYD3, KLF4, ACTN1, HAL, ARPC5, IMPDH1, KLF13, ETS1, NETO2, MYRF, CCNT2, APC, COL1A1, NR3C2, MRPS27, RDH10, HDAC4, MAPK9, NCOA3, SMAD3, SLC16A1, CHD9, CDKN1B, EIF3J, SRGAP1, MCL1, MYCN, ROCK2, IFNG, E2F2, ARID1A
